Paper: PMC9615401
Source: Rummagene, which extracts columns of genes from supplementary tables. Genes are given as human symbols even where the study used another organism, and not in the table's order.

Column: 40001_2022_840_MOESM2_ESM.xls-nrDEG_mRNA_all-gene_symbol
Caption: Additional file 2: Excel S1. All the differentially expressed genes between unstable and stable plaque of atherosclerosis
Genes (1573): PKIG, SCARF1, ADCY3, CPED1, CIDEB, CX3CL1, MAFB, PKDCC, FBLN5, SLC39A11, INMT, TANC1, RBMS3, LAMP2, ARHGAP30, EDNRB, DSTN, ADM, AMPD3, COL16A1, NIBAN1, GIMAP4, BCAR1, SELENOP, PLEK, SRF, DNAJB4, FTH1, UTP18, MPP7, GOLM1, SYNM, EXT1, LTB4R2, PRDM6, WTIP, C1orf198, MACROH2A1, JAML, LAPTM5, CLMN, SH3TC1, PTGIS, HLA-DRA, CERKL, CKLF, LDOC1, KCTD10, METTL24, EFHD1, NOD2, SYNC, CXCR4, JAG1, PARVB, SUSD5, CCL8, PYCARD, GBP5, BIRC3, MMP12, CYTL1, TC2N, THOC3, ATP6V1C1, CLEC2B, CNTN1, SLC2A3, CST3, CD86, CLDN23, COL4A2, JAM3, GLUL, EFTUD2, BMP2K, HSD3B7, CYBA, ITGA11, IGFBP2, OXTR, FUCA1, KRT17, AMIGO2, TANK, KANK2, TPST2, RNASET2, SAMSN1, THRA, IRAG1, NCF2, COL6A3, EFEMP2, ARVCF, CXCL8, ATP11A, SCD, ADCY4, CTTN, AK1, H2AC17, S100A10, TYMP, LIPA, SLC37A2, OSTF1, DACT1, CCL19, ATP6V1A, CMTM7, LBH, CXCL3, IFI6, ATP2B1, RAB23, GIMAP5, GALNT17, FSTL3, H3C15, EPS8L2, SHISA4, HSPB8, STK4, FRK, NPNT, CYFIP2, PCGF5, ATP6V0E1, GULP1, GRAMD4, ITGAM, NAGA, NCKAP1, TLCD4, CACNA1H, EPB41L3, PNP, TMEM51, TRIB1, PTPN7, TSPAN14, RIMKLB, DRAM2, NDRG1, TCEAL2, GPR146, RIPK4, TPRG1, PDXK, MFGE8, LCP2, COL18A1, FILIP1, CD84, SSPN, CA2, KCNAB2, KCNMB1, HLA-B, AQP9, NFKBIE, HABP4, SNTA1, PPIF, GREM1, BOLA2B, RYR2, RNASE6, OGFRL1, SLC4A7, TBX18, CD48, MFSD1, ANGPTL1, NAMPT, ADAM28, ITGA7, PLSCR4, LILRB3, NOTCH3, GZMK, TYROBP, CNTN3, TIE1, HLA-E, IGF1R, SAT1, JPT1, LAMB2, TENT5B, HSPB6, TBX2, SIRPA, SLCO4A1, H3C11, WNT5B, GMFG, EVI2A, SPSB1, TCEA3, SNX18, WFDC1, MANSC1, KANK1, FADS3, BCL6B, FIBIN, TBL1X, CYRIA, GALNT18, EOGT, CTSS, KLHL42, COPRS, KMO, CCL18, HSPB7, SIGLEC7, PATJ, MX2, CAP2, ACE, BCAP31, CD28, MS4A4A, LY96, CYTH4, PLEKHM1, TNFRSF12A, RASSF2, CRYBG1, EDIL3, ADCY9, MOXD1, UBASH3B, C3AR1, FBLIM1, TSPAN15, RASL11B, APLNR, CD93, SHC4, SEPTIN5, GAS2L3, CCN3, TSPAN2, CALML4, LAP3, IL10RB, ISYNA1, GPR84, RASSF5, FAABTP, FYB1, H1-5, VAMP8, VPS8, CLN6, KRT16, ASAH1, PTPN6, MSRB3, RARRES1, MMP14, RHOB, ATP9A, SELPLG, DTX3L, CXCL16, CST6, APBB1IP, COL4A3, IFI16, MARCKS, MPP1, FYN, LRCH4, PDPN, FMOD, CLEC2D, C8orf88, PRXL2B, IGSF21, CLEC4A, CCR5, SNX20, TCEAL1, NSUN7, DDX60L, SAMD4A, MYO7A, SNURF, FOXC1, SACS, TDP2, PECAM1, PDLIM7, PCYOX1, SLC24A3, PRSS35, ZNF385A, STEAP3, BLVRB, SORBS1, GSG1L, EPHB2, ADAM33, TASL, NFIX, UCP2, P2RX4, SLC2A9, GATA6, OSMR, CEP170, CDKN2A, PALLD, SLC3A2, SLC22A17, CEMIP2, SLIT3, TM4SF19, PYGB, NABP1, CTSB, BIN2, CCDC3, IGFBPL1, FHL1, RGS19, GNG12, LTBP3, SIGLEC9, PCNA, PPP1CA, WFS1, NBEAL1, RGCC, S1PR1, NEURL1B, PLEKHB2, MTARC2, ALPK3, SORT1, SLC6A6, PLVAP, P2RX7, TMEM71, WHRN, PPP1R13L, GRK3, IRF8, ID4, H2BC7, GPSM3, CASP1, COLGALT1, PROM1, CITED4, SH3BP2, PIM3, CSRP2, SPEG, RIPK3, ANKRD6, GLS, ARL6IP1, SIRPB2, ASB2, CMKLR2, CEMIP, H1-3, LIMS2, DMPK, EFNB1, RHOD, OAS1, LTBP1, H2BC3, MYD88, CD209, FABP5, NICOL1, SCAMP2, IGSF6, FGD3, MAP1B, LIMK1, CLIC2, RUBCNL, ACTN4, CACNA1C, ACTN1, AJUBA, DLGAP1, CMTM3, DSC2, EIF4A1, GK, HAVCR2, GRK5, CLEC10A, UNC93B1, LIMCH1, SPI1, GPD2, CD33, SYK, MCOLN1, PTPRO, LPXN, TPM3, ARHGEF17, HIGD2A, SLC9A9, EMCN, ALOX5, ITGB1BP2, TP53I3, CNKSR3, ZFP36L1, PGK1, LHFPL6, IKBKE, UGCG, IFI30, SMTN, ID3, PDZRN3, BLNK, SLA, CADM1, GSTO1, EGFL7, BAIAP2, NEXN, PPP2CB, SBDS, DOK3, VAV3, ARHGEF28, CCDC190, CLIC1, TNFRSF10A, KLHL30, SNTB1, MERTK, HVCN1, PLA2G15, ATG7, DNASE1L3, H4C13, TMBIM6, MEIS1, ARHGAP9, LIMS4, MS4A7, ROR1, LST1, STEAP4, BLOC1S2, SLC43A2, SULT1A1, PARP9, PLIN2, TAGAP, VIPR2, ECSCR, TNFRSF14, C6orf62, ARMCX2, NSMAF, ADPGK, RASL11A, CASQ2, SMCO4, ACER3, C1GALT1, FRZB, SQOR, GNA15, PRC1, CPVL, IQGAP2, TIPE2, IDH1, CD53, SCUBE3, SGCD, CNN3, PTPRJ, PRCP, RAPGEF1, ERBB2, NAP1L3, KLHL6, SH3BGR, DGLUCY, IFI27, NPC2, PALM2AKAP2, UNC13D, H2AC7, PTPRE, ARHGAP45, PLPP1, CORO1A, LAT2, VWA1, TM6SF1, MTMR11, EFEMP1, SLC25A19, PAK1, ARL4C, KIAA0930, HIF3A, SLC38A6, GDF7, MGAT1, CD52, ST18, BGN, EEPD1, NLRP3, MELTF, EPHB4, STON2, TFRC, GPRASP1, H2BC9, RALA, NALCN, IL10RA, F11R, AP2S1, ME2, ARAP2, ITGA10, DGKZ, MMP7, TAGLN, ILK, SNRPN, ANPEP, ADAMTS8, FXYD5, TNFAIP8, FTL, ERG, PDGFA, RB1, DMKN, NEO1, GM2A, FBXO32, IKZF1, LSP1, APOL6, TBXAS1, CSPG4, PDLIM3, RESF1, COL15A1, FGFRL1, FERMT3, PTPN22, HK3, SUSD1, CD163, SGIP1, H2AC13, FGF2, TUBB3, MDFIC, ACVRL1, GPR176, KDR, BAMBI, CSK, LMNB1, RGPD6, ITGAX, PARM1, SERPINF1, TTLL7, PPARG, DAB2, FGFR1, IFIT1, SCX, LUM, TLR6, ATP6V0C, LILRB5, HLA-DMA, SLMAP, KCNA5, NRP2, HLA-DMB, PARP14, SLFN5, PYGL, ATP10A, BRI3, TALDO1, PTHLH, GIMAP7, RELT, TBC1D2, PPP1R12A, PTPRC, CSRP1, CEBPA, LCP1, NEGR1, ICAM2, PRELP, ERCC6, MAP3K7CL, ANKS1B, STK38L, H2AC8, MYH11, TDO2, RAMP1, NPTN, MASP1, CYBB, PACC1, PLN, H3C7, AOPEP, CKMT2, PDK3, RGS5, CREG1, MMD, CSTB, HEXB, SMOC2, IL18, SLC31A2, SOAT1, H2AC4, THRB, MPDZ, DMWD, DAGLB, TNFSF10, EVI2B, H2BC10, MCUB, SKAP2, ACSL5, MRC1, MEGF6, DERA, SBSPON, CBX7, CYS1, OTULINL, IGFBP7, SDCBP, CYB5R4, AIF1, CCR1, CACNA2D4, AFAP1L1, ADA2, LPCAT2, ZNF521, FRY, ST6GAL2, KALRN, TRAF3IP3, CHI3L1, ATP6V0D2, CRYAB, RPS6KA1, MMP8, RASGRP3, ERAP2, DNMT1, CLCN7, NCEH1, MYH10, MYOCD, KCNN4, PPP1R3B, GPRIN3, GALNS, LYL1, SH2D3C, ITGB8, PRR5L, ST3GAL5, SLC11A1, LY86, MGP, ST8SIA4, PCSK6, DAB2IP, PLS3, ADCY5, BST2, GPNMB, INPP5D, H2AC18, KRT7, ITGA6, CD55, MTUS2, ADAM8, COMMD9, SCARF2, MMP1, FSCN1, ITGA1, CHST11, FCGR1A, TCEAL4, DSE, TIAM1, FOXL1, CSF2RB, CASP4, DEPTOR, KPNA2, TMEM140, DUSP26, HLA-DPA1, GFPT1, ERBB4, MAN2B1, SP140, ARHGAP25, ACADL, LAIR1, TES, AQP1, SGCA, NUDT1, MYO5A, SPP1, SHKBP1, THBD, NGF, PTGER3, PGR, TMEM47, DYSF, MNDA, ANKRD28, BMP6, IGFBP4, CTSK, RASSF3, HYAL2, C7, BLVRA, ATF5, RAB7B, SLC7A7, SPARC, PSTPIP1, EMP1, LGALS3, CTSD, DOK2, LDLRAD2, HAUS7, RRAS, EZR, SOST, ZNF217, TREM2, RNF152, P3H3, MRAP2, RBPJ, SH3BGRL3, GPR137B, TM4SF18, ACTC1, CLEC7A, SEPTIN4, ANK3, CD109, COL9A2, FLNA, PILRA, MYOM1, PPP2R2B, AOAH, LHFPL2, BCL2A1, PRDM16, CLEC5A, TNFSF13B, SLC36A1, SRGN, GADD45A, DENND2D, RAB3IL1, ANO1, KIF1C, SNX25, SPRED1, STMN1, GJA1, FAM20C, TRPC1, MCAM, ITGB2, NHS, TMEM273, UPP1, AGAP3, SPNS2, TMEM119, H4C14, MMP13, HSPG2, SYNPO2, TMEM70, TOP2A, RCAN2, PKD1, NCKAP1L, LMOD1, CCNB1, C5AR1, CCDC88C, IGF2R, PACSIN3, IGFBP3, CAV2, SLC40A1, LEFTY2, EIF4EBP1, SNX10, CIMAP1B, NRIP3, DIXDC1, HS2ST1, TMC6, TJP2, PPP1R3C, IGLL5, DBI, TPP1, BCAT1, PLAT, SLC9B2, HK2, SELENOM, SVIL, SLC35F6, CRTAC1, TNFRSF6B, TAFA5, ZNF267, FBXL2, ENAH, GGA2, CD300C, CARD16, MTMR14, FCGRT, ST14, COL4A5, LDB2, IL1RN, INPP5A, ZNF704, MAPKAPK3, NPL, MZB1, PIK3R5, TNFRSF21, PLSCR1, ADAMDEC1, TMEM150B, PTPRCAP, FAM20A, CAMK2G, LAMA5, EMILIN2, GALNT6, CDCP1, ARHGEF26, IFITM1, SYNPO, BTK, OLFML2B, PDLIM5, SLC2A5, ALOX5AP, DKK3, MILR1, LFNG, FGD5, ZEB1, SLC1A3, B3GNT5, RAB42, H2BC17, RAMP3, SMARCD3, PARP4, GIMAP6, LAYN, MYLK, RENBP, NR1H3, CCN2, RAVER2, CAVIN1, C9orf72, MGAT4A, SLFN11, MS4A6A, GLIPR2, SVEP1, GNS, ARHGAP18, ITGA4, H2BC14, PRUNE2, SMAD9, DMTN, COX7A1, KAZALD1, HNMT, GSDME, PTGDS, BTN3A2, M6PR, ABRACL, COQ2, FGD6, JCHAIN, TINAGL1, PARVA, ST3GAL6, CD14, DUSP23, KIAA1671, SLC12A7, SLAMF7, FKBP15, H1-4, CTSG, TGFB1I1, FPR3, GPX1, HCK, DAPP1, ZBTB16, NOX4, SLCO2A1, WAS, S100A9, OAS3, LPL, PXDN, OAF, PRKCH, IRF5, ASPH, GTF3A, TENT2, CLEC18A, RHBDF1, TLR8, RNF135, NRROS, DAPK3, MAOB, CDC42SE2, BID, NCSTN, C1QTNF7, CLDN5, ITGB7, BEX3, GLRX, MEIKIN, CARD8, CPXM2, ZNF385D, RAC2, C1QA, ALDH1B1, JPH2, ABI3BP, NRP1, STAC, SHTN1, FGL2, TWF2, PRDM1, PPP1CB, SLC12A4, HMGA1, CCDC107, PLAU, ASPN, MXRA5, PIK3AP1, RASL12, MSR1, DMXL2, CCDC88A, SLC22A3, PMEPA1, TSPYL2, C12orf75, CSF1, ZBTB47, B2M, IL7R, PBXIP1, SAMD9L, PLD3, ARRDC4, RFTN1, LRRC8D, TGFBI, FZD6, CYTH1, CCL21, ATP8B2, PKD2, PSAP, TSPAN11, TPH1, COBLL1, TNFSF8, MAGED2, GPRC5C, RGL1, ANKRD37, DCN, RRAS2, RHOG, SHROOM3, DCSTAMP, ADSS1, CDO1, PLEKHO2, PTGS1, HIP1, PLCB1, ARHGAP26, DMD, HLA-A, PRKX, LTB, OSBPL8, GAS6, COXFA4L3, ARHGAP15, SLC14A1, FGD2, FBP1, C5orf46, MBNL1, IL16, DOCK8, KLRG1, HMOX1, DBNDD2, CALCOCO1, MARCHF1, PLAUR, HEY2, SIGLEC15, MICAL2, NSMF, CD300A, RNF149, SEL1L3, ADAMTS1, RPS2, GMPR, H3C12, DACT3, TLR1, ARHGEF3, CYRIB, PIM2, COTL1, TFEC, LACTB, INHBA, DOCK4, IFNGR1, ARL4A, GALC, GCHFR, ZEB2, HAPLN3, FREM1, ADAM9, H3C4, H2BC11, GRN, ATP6V0D1, CSF1R, TPSD1, GNG2, C5AR2, SPINT2, ITIH5, VAV1, EPHX1, SCARA3, FADS2, PTGIR, LYZ, AEBP1, OSBPL3, PLXND1, PCBP4, PPP1R12B, ATP6V1B2, NLGN1, COL8A2, ERO1A, AKAP6, IBSP, GEM, OLFML2A, IL11RA, TGFBR3, DUSP10, OSR1, MPPED2, EPSTI1, PSMB9, RPS6KA6, SH2B3, TXNIP, GALNT2, H2BC12L, RPL28, FSTL1, DISC1, C11orf96, ANXA2, PLEK2, PDLIM4, RGS16, HMGB3, MTURN, IRF7, LYN, APMAP, LDB3, TJP1, CD36, MYL9, SLC7A2, LTBP2, IRAG2, ZMIZ1, HRCT1, LGR6, PLCD3, ADGRL4, H4C11, GPR34, HLX, PSMB8, TIMP3, FANCI, CFI, ATP6V1F, PAK2, HCFC1R1, CTPS1, H3C13, CHST15, GPR183, COL13A1, SH3BP1, AGTRAP, ALDH1A2, HACD1, FCER1A, FLI1, LGI2, MMP23B, TPM2, CR1, STAB1, CLDN7, CYB561D2, RPS6KA3, SMPDL3A, HM13, H3C8, BCAM, GNPTAB, GMDS, MXRA7, IFI44L, PLXNB1, SLC12A8, GPAT3, ARHGEF9, CTSC, PTAFR, TLR2, FERMT2, SIGLEC1, BMAL1, PAM, DOCK2, RAMP2, IFI44, H2BC12, YAP1, FILIP1L, PIK3CG, PDLIM1, ATP6AP1, FGF7, MYH9, PLA2G7, CRIP2, ACKR1, CDH2, CD80, SLC39A8, TMEM25, ELN, ORMDL3, GUSB, PPP1R14A, RASSF4, TRIM36, GAB1, ACP2, MITF, PELO, LRRC25, SAMHD1, MACC1, VMO1, SGCE, LYVE1, CCRL2, HPCAL1, WWP2, MYOZ1, KRT8, CD83, SUN1, ARRB1, BAZ1A, ADAM15, SPARCL1, MFNG, LPP, CSTA, PAWR, SMARCA1, CAVIN3, H2BC5, FMNL2, SCHIP1, EDEM1, TWSG1, ITPR1, PGM5, CNDP2, HSPA2, SLAMF8, VAC14, MYLIP, CDH5, ISG15, SELENOW, CD3D, RNF130, CYB5R3, HTATIP2, ITGBL1, C1orf162, H2AC12, TTYH3, ITGB1, ARHGEF25, OPN3, NPR3, RRAD, AOC3, CMIP, FAH, RRM2, CKS2, RASGEF1B, ABCB1, CAPG, ATOH8, NLN, PTGER4, CFL2, TPM1, MORF4L2, MREG, CNN1, CIAO2A, SECTM1, TAPBP, RNASE1, TEAD3, KYNU, OGN, LBR, CYP7B1, RAP2B, COLEC12, HEYL, TTC39C, ITGA3, PDGFB, NCF4, CRIM1, DPYD, VSIG4, PLBD1, HEATR3, EFHD2, GZMA, TNS1, IGSF9B, RBM47, QKI, STK32A, RNF180, CCR2, ATP6V0B, HMCN1, PAG1, ADRA2C, ARHGAP27, LRRC8A, PRKG1, FXYD6, FUCA2, SELENOF, WWTR1, IGFBP6, LYST, IL2RG, EGLN3, CAB39L, GGT1, SLC20A2, MFAP4, OSCAR, FEZ1, COL11A1, DDR2, C14orf132, GNA13, LTBP4, ATP8B4, PALMD, CLIC4, HCST, ADCY6, TCEAL7, TCEAL3, H4C1, TRPV2, MYO1D, TCN2, ZNF483, ELMO1, ANTXR1, CD68, PNMA8A, PLEKHG3, MEI1, LILRB4, MAPK13, H3C14, GRIA1, TREM1, NXPH3, GIMAP2, GPLD1, FCGR2A, CD2, RGN, CDH13, ATRNL1, ARRB2, SLC15A3, HS3ST2, RGS4, TSPAN33, TCIRG1, C1QB, MAF, PXDC1, NPC1, FABP4, HPGD, NCF1, OBSL1, MCTP1, NTF3, SLC7A8, RGS10, NCOA4, S100A11, CD37, MRGPRF, NT5DC3, CALD1, TMEM176A, VCAN, CSDC2, BTN3A3, H2AC11, PDE5A, RBPMS, LGALS9, CNTN4, F13A1, ARPC3, MAFK, NPR1, ABL2, CDK5RAP2, LPAR6, TMEM176B, CDK1, HHEX, CALHM5, FBXL22, TSPAN4, CYTIP, ESAM, PLBD2, LRP6, TMEM130, DLG3, SPECC1, KLF15, H3C10, FAM180A, DRAM1, FMNL1, STAT5A, GIMAP8, GLA, IFIT3, MAP2, ITGA8, LRRC15, ARL15, HSPB1, EMP2, B3GNT2, MGARP, PFN2, CTSH, CRISPLD1, NAIP, COL8A1, COL14A1, SLC16A10, PLXNC1, ECM2, LILRA6, ADGRF5, MYEF2, ADAM10, SLC25A4, SULF2, GPR68, ENTPD1, CYP1B1, CD4, GPR65, FXYD1, CCL14, MTSS1, SUGCT, H2AC14, BMPR1A, ACTA2, TNC, ADRA1B, RNF213, RAB32, HYI, CMTM6, GAS7, SASH3, CD74, SGK1, IVNS1ABP, MMP9, CCDC8, RUNX1, FGF1, VASN, EHD3, MGAT5, ITGAL, FGR, RGS1, PCDH7, SORBS2, SRGAP2, FAT3, GCLC, PARP12, C2, CTSL, BATF, TACC3, MPEG1, PTK2B, CLU, KITLG, BLID, CD151, MAN1A1, ARRDC3, MATK, BTC, CPM, CAPZA1, FMN1, SLC41A3, VCL, KCTD9, GALNT1, CTSZ, VNN1, CHSY3, LMCD1, SPRYD3, TMSB10, DPP4, PGD, ADAP2, PCK2, GCNT1, KCTD12, FLT1, CYP27A1, FLVCR2, TNFRSF11A, CLDN1, SLC43A3, PPT1, CASP10, FCER1G, STK17B, PSD4, ACP5, FOXS1

Column: 40001_2022_Article_840.nxml--Up-regulation
Caption: a result, compared with stable plaque, there have differentially expressed genes (DEGs), there are **1**  Top 10 DEG mRNA between unstable plaque and stable plaqueLog FCSGCAFBLN5SCHIP1NTF3HABP4ERBB2CSDC2CLEC18AMFGE8ARHGEF25
Genes (10): VNN1, SVEP1, MDFIC, TM4SF19, DBI, LIPA, ATP6V0D2, MMP12, DCSTAMP, CCDC88A

Column: 40001_2022_Article_840.nxml--Unnamed_4
Genes (10): FBLN5, CLEC18A, NTF3, ERBB2, CSDC2, MFGE8, SGCA, HABP4, SCHIP1, ARHGEF25
